Gene lists read by software from the paper's tables and supplementary files (Rummagene). Names were converted to human gene symbols, whatever the organism studied; row order is not kept.

Genes (15): CEBPB MYC HIF1A BACH2 HNF1A SOX9 STAT1 HMGA1 ZIC3 NFE2L1 NR6A1 NFE2 E2F1 JUN NFKB1
Column: main.pdf-3-Gene

Paper: PMC4436509
